Paper: PMC6186409
Gene lists read by software from the paper's tables and supplementary files (Rummagene). Names were converted to human gene symbols, whatever the organism studied; row order is not kept.

Column: peerj-06-5743-s010.xlsx-Sheet1-DEGs
Caption: may indicate functional protein complexes. The details of these 19 clusters are submitted as **Table S10**  Table S10. The protein clusters detected by the MCODE analysis.The highlighted clusters contain DEGs in the core network. The number and the official gene symbols of the genes corresponding to the proteins belonging to the protein clusters are listed in the columns named “#nodes” and “nodes.” The number of interactions (edges) among the proteins in the clusters are included in the column named “# edges.” The information about the number and the official gene symbols of the DEGs present in the clusters are provided in columns E-L. Among these, the details of DEGs which are part of the core ODP network are listed in columns M-R  Click here for additional data file
Genes (8): PTPN11 IFNAR2 LAT AR FN1 ERBB3 EGFR NR3C1

Column: peerj-06-5743-s010.xlsx-Sheet1-downgenes
Genes (6): NR3C1 EGFR AR PPARG PTPN11 ERBB3
